Paper: PMC11513963 (part 1 of 6)
Gene lists read by software from the paper's tables and supplementary files (Rummagene). Names were converted to human gene symbols, whatever the organism studied; row order is not kept.

Column: pnas.2410830121.sd08.xlsx-PTS1-gene
Genes (114): ZNF416 GLIS3 ZEB1 TFCP2 ZKSCAN5 PKNOX1 THAP1 CREB3L4 GLI3 BACH1 MYOD1 REST EBF1 TEAD4 ZNF574 BATF3 SOHLH2 TGIF2LX MNT ZIC4 ZNF549 ZIC1 BCL6 ZNF263 ZIC5 NR2F1 HOXC9 BNC2 HNF4A MAFK VEZF1 STAT3 HMBOX1 ASCL1 TCF4 HLF ZNF211 JUND YY2 MLXIPL FOSL2 SNAI3 SIX2 JUNB NR4A1 USF1 PAX9 GLIS1 TEAD1 CEBPG MITF TFEB E2F7 POU2F1 BACH2 NFE2 HNF4G BHLHE41 HOXA9 TCF7L1 TCF3 BHLHE22 MLX TEAD2 MAFA MYOG PITX1 HNF1A TFE3 HIC2 NFIX GRHL2 POU5F1B TFEC NFIB PKNOX2 ZFP42 PBX3 BATF MYF5 HNF1B GLIS2 ZBTB32 CEBPA SREBF2 MZF1 POU4F3 SNAI1 ZNF701 POU4F1 ARNT2 TFDP1 SREBF1 MAF ZNF708 HOXD10 GRHL1 NFIA FOS FOSL1 BHLHE40 NR5A1 STAT1 SCRT1 HOXB9 PAX1 KLF3 ZNF768 ZNF331 NFIC POU4F2 BCL6B TCF12 TEAD3

Column: pnas.2410830121.sd08.xlsx-PTS2-gene
Genes (211): GBX2 ZBED1 THRB ZBTB33 EBF3 LMX1A HOXC4 HNF1B LHX2 RELA NKX6-3 NR3C1 ZNF16 MAFK ZNF140 THAP1 BHLHE41 FOXP1 EMX1 TEAD2 HOXB9 HOXD4 SOX8 VEZF1 NR1I2 HOXC11 ZNF669 FOXO4 SOX10 SOX4 FOXP3 PPARD GLI3 HNF1A HOXA7 HOXB7 TEF STAT1 GATA2 ZNF816 TEAD4 CEBPB BNC2 POU6F1 ZFP42 GLIS3 DRGX OSR2 ZNF75D DBP HOXA9 ARGFX FOS ATF4 RUNX2 TFE3 ZNF528 HOXA4 GSX2 GRHL1 TFAP2C ZBED2 VAX2 HOXC10 STAT3 SOX15 FOXK2 HOXD11 NR1I3 PAX3 RARA BACH2 RFX1 INSM1 UNCX CEBPA TCF7 TEAD1 FOXI1 ZBTB14 BATF3 SATB1 RBPJ ZNF24 FOXA3 ZNF143 RFX3 FOXA1 EMX2 LHX6 HOXD12 FOXD1 FOXC1 SREBF1 FOXL1 KLF17 BARX2 ESX1 ZNF417 ZEB1 LMX1B JUNB BHLHE40 TCFL5 ZNF530 NR2C2 CREB3L4 ZNF707 ZBTB6 ZNF282 MIXL1 NFE2 ZIM3 SPDEF POU4F2 MITF ZIC1 REL KLF6 HOXB3 POU4F1 PPARG PDX1 USF1 RUNX3 ZNF136 ZNF135 CEBPG HOXC9 GLIS1 SOX2 JUND MYBL2 FOXK1 SREBF2 NFKB1 ONECUT2 ZNF460 FOXO6 PRDM1 NKX2-5 CREM GRHL2 ZNF76 NR5A1 SOX18 RORA HOXC12 GSX1 EGR3 HESX1 NOTO IRF8 ZIC4 MGA RELB TFCP2 HOXB6 RFX5 JDP2 TCF7L2 NFIL3 TFEB NKX6-2 ESRRA RAX NFIX HOXC8 CEBPE HOXD3 ZNF320 KLF9 HOXD10 CEBPD GLIS2 BACH1 GATA5 TRPS1 MEIS1 BCL6 RFX4 POU4F3 TBX15 PRRX1 GATA6 MEOX1 BATF ZIC5 CTCFL SOX13 NR3C2 ESR2 FOSL2 TFAP2A LHX5 HOXB4 MEOX2 BCL6B RXRG TP73 RXRB PHOX2A FOSL1 ZBTB12 HLF TFAP2B FOXA2 TEAD3 ETV3 NKX6-1 PAX4

Column: pnas.2410830121.sd08.xlsx-PTS3-gene
Genes (261): VEZF1 HOXB4 PHOX2A KLF11 EBF1 KLF5 JUNB KLF12 LHX2 ZNF707 TEF SP2 NKX6-2 TEAD1 INSM1 GCM2 HOXD9 SIX2 TP73 SP1 NFATC4 REST ZNF417 MAZ NR2C2 PRDM9 ZNF784 RARB ZNF675 POU4F3 SP8 RFX3 BCL6 TCF7 ZNF143 RBPJ NR5A1 EGR3 NR3C2 HOXA7 ESRRA ISX OTX2 NR3C1 HNF4A ZBTB12 ZNF530 MZF1 JUND CEBPE BATF3 SP3 MYC RELB ZNF257 ZIC5 SP9 ZNF701 ZNF324 ONECUT2 BACH2 NR6A1 IRF7 RFX2 NFIX ZBTB33 RARG ZNF418 ZKSCAN5 VAX2 TCF7L1 HOXA4 ZNF76 BATF KLF15 ARGFX GLIS2 PAX2 PRDM1 RAX2 NR1I2 NFATC3 IRF4 ZEB1 NFKB1 ZNF85 CREB1 SCRT1 ZNF282 TBX19 CLOCK SOX10 RUNX2 ZNF667 TCF4 STAT3 UNCX ZIC4 MIXL1 ZNF582 CTCFL NR2F1 ZNF384 TEAD4 ZNF574 GSX1 ZNF680 ZBTB14 TBP NR2F2 KLF1 HSF2 TCF3 HSF1 PAX1 EMX2 MEOX1 SP4 TCF7L2 DBP SNAI2 FOXA1 ZNF768 NR4A2 NFIA SOHLH2 PDX1 MAFK THRA THRB IRF5 ZNF320 ATF4 FOXF2 TEAD3 MEOX2 ZNF140 SOX15 SREBF2 EOMES BACH1 RARA RAX PAX6 ZNF382 KLF17 ZNF263 NR4A1 ZBTB6 EVX1 PBX2 ZFP14 TP53 TFCP2 NR2F6 GBX2 SOX4 RXRG ATF7 CTCF FOXH1 IRF9 HESX1 HOXC4 LMX1A RXRB NR1I3 CREB3L4 FOXP2 FOSL2 HOXC8 ZNF684 KLF16 REL ESRRB SNAI3 HSF4 RFX5 ZNF343 PROP1 POU3F2 SPDEF BCL6B TBX3 SRY CEBPB POU4F1 FOSL1 RFX1 CEBPG GSX2 RELA MEIS1 EBF3 RORA JDP2 LHX9 IRF8 POU6F1 FOXG1 SP5 BARX2 NOTO LHX5 STAT1 LHX6 CEBPA SHOX HNF4G NEUROG2 PLAG1 EVX2 EGR4 FOS ETV3 NFE2 NKX6-1 GBX1 LMX1B HOXB6 KLF7 KLF4 FOXN3 NR2C1 ZNF528 HNF1A HOXC12 PAX4 ZNF135 EGR1 ZNF740 HOXD4 DRGX ZNF410 ZNF148 PPARD JUN CEBPD ZFP42 TEAD2 KLF9 NFKB2 SIX1 ZNF449 ZIC1 GCM1 HOXB3 RREB1 TBR1 ZSCAN31 POU4F2 BNC2 CREM HNF1B ZBED2 ZNF460 FIGLA PRRX1 SOX12 MEIS2 NKX6-3

Column: pnas.2410830121.sd08.xlsx-FRPTC_PEC-gene
Genes (357): NR2F1 DMRT3 MEIS2 FOXA1 TFAP2C GSC ATOH7 RFX1 ZBTB6 ZNF784 ZBTB18 BATF3 SMAD2 HMBOX1 POU3F2 SP3 ZFP14 NR2C2 ETV5 GSC2 HOXC10 FLI1 BHLHA15 ZNF416 FOXN3 POU3F4 MLX JDP2 MSX2 EN2 VENTX FOSL1 GLIS2 ETV6 GFI1 NR2F2 ETS1 FOXO4 ELF3 ZNF281 ESRRB MAX MAFA MNT ZNF16 PAX1 THAP1 ETV2 PPARD SOX15 TCFL5 PDX1 HOXD12 PITX3 FOXE1 PBX3 TRPS1 DMRTA1 KLF4 LBX2 TFDP1 HOXD8 MEOX1 ZEB1 ETV3 KLF5 ZBTB33 ZNF189 SMAD3 DMRTA2 CLOCK ZFP42 GSX2 POU3F3 ATF3 PROP1 HEY1 VEZF1 TCF12 ZBTB14 MEF2B TBX4 EVX2 OLIG3 TWIST1 VAX1 NR1D1 RFX2 ZNF816 FOXI1 NKX6-3 VAX2 PITX2 FOXC1 TBX20 HNF4G MEF2C ZIC1 GRHL1 HES6 KLF1 MGA PAX9 ZNF701 RXRB IRF6 EGR3 FOXD1 CREB1 PKNOX2 ETV1 HOXD11 SIX2 TCF7L1 CTCF BARX2 SPDEF HOXC13 GLIS3 IKZF1 ETV4 FOXA2 NFATC4 GATA5 RARA TFAP2B REL TBX3 DPRX ELK1 MYOD1 NEUROG1 PAX5 ELF4 TEAD2 BHLHE22 PROX1 SPIB ATF7 FOXC2 ASCL1 NR1I2 XBP1 MTF1 ZBTB12 PAX6 HSF4 POU1F1 NR4A2 HOXB4 MSX1 KLF3 NKX2-5 ZNF211 GATA2 SNAI1 SREBF2 HEY2 TFEB ZNF140 E2F8 TBR1 ARNT2 FOS IRF8 FOSL2 GBX2 BHLHE40 RELA KLF15 CEBPG E2F7 ZIC4 HNF1B CREB3 GRHL2 SOX4 RBPJ ZKSCAN3 NR3C1 ZNF354C SRY OLIG2 OTX2 ELF1 HOXD9 BACH2 ZNF257 BHLHE41 POU6F1 MLXIPL FOXG1 ZSCAN29 TCF21 FOXA3 USF2 ZBTB26 MEIS1 BHLHE23 FOXL1 FOXO6 MSC NR2C1 TCF3 NFYC CREM ZNF574 MYF5 RXRG PBX2 NFATC3 CEBPE OLIG1 DMRTC2 STAT1 NR4A1 SCRT1 E2F4 NR1I3 KLF12 POU5F1 ZNF449 USF1 FIGLA ESRRA HOXC4 MSANTD3 IRF2 TFEC HES2 ELF2 PITX1 SOX10 KLF14 ZIC5 FOXK1 TEAD1 LMX1B DBP CDX2 TCF7 MYB RFX4 ETV7 DLX1 HOXB9 ZBTB7A OSR2 HOXB6 THRB ELK3 TBX1 BNC2 STAT3 ZNF317 FOXF2 JUND ZNF214 BACH1 FOXP1 BCL6 NRL NFIX FERD3L CREB3L4 YY2 FOXD3 TFE3 MEF2D TCF4 GATA1 NEUROG2 GLIS1 NKX2-3 HNF1A HNF4A TCF7L2 ZNF682 ZNF549 SNAI3 HSF1 BSX KLF13 ZNF24 HES5 JUNB ZBED1 RREB1 TP73 ETS2 KLF7 SREBF1 LMX1A NFKB1 NFYA BATF NFIL3 TEAD4 TFCP2 EBF3 ERF HOXB8 MYC POU3F1 EHF MAF FOXD2 NR3C2 NFYB TBX15 TBX5 GABPA LHX5 RHOXF1 FOXK2 PKNOX1 HOXC11 FEV GSX1 HIC2 SATB1 SCRT2 NHLH1 SOX21 MYCN SOX9 ELK4 HAND2 KLF2 NKX2-2 MYOG SPIC RFX3 ZNF263 ZNF75D TEF MZF1 NEUROD1 SNAI2 GCM1 HLF DLX6 MAFF NR5A1 SIX1 POU4F2 ATF6 HOXD4 FOXP3 SMAD5 ATF4 TEAD3 FOXP2 NFE2 PRDM9 ZNF667 DRGX

Column: pnas.2410830121.sd08.xlsx-DTL1-gene
Genes (352): POU4F1 NFIC HEY1 ZNF549 ZNF324 MYC JUND TCF21 POU5F1B SP3 MSX1 MEOX1 E2F2 RARA TCF3 VAX1 FOXL1 BACH2 ELK1 E2F6 NR2F1 FOXA3 ZBTB6 RFX2 BHLHE22 ZNF610 BHLHA15 DBP SATB1 KLF4 TFAP2A TBX5 RFX5 CLOCK HOXA2 TWIST1 OTX2 VSX1 TEF HOXA10 SP8 TBX15 PAX9 NFIL3 VSX2 KLF14 HOXA1 KLF13 KLF2 ZNF582 FOXK1 SP4 TBX2 GBX2 ZNF24 OLIG1 E2F8 ZNF528 FOXB1 ERF TGIF2 ARNT2 BSX ZNF76 E2F1 NR3C1 OSR1 NEUROG1 ZNF574 SOX21 MAFA CREM HOXD8 FOSL1 ETV7 ZBTB32 STAT1 SNAI3 ELK4 EMX2 UNCX KLF15 RORC ZNF354A ZNF75D MEIS1 LMX1B CEBPG HOXB6 NKX2-8 TCF4 TCF7L1 PPARG FIGLA ETV4 ELF3 POU4F3 SPDEF OLIG2 CTCF MNT ZNF263 KLF17 TFEC CTCFL SOHLH2 KLF1 KLF7 HNF4A FOXK2 TEAD4 NR6A1 POU5F1 FOXO6 ZEB1 CEBPE ZNF343 ZKSCAN3 TBX3 PITX3 VAX2 ZNF211 RUNX3 PAX3 IRF8 ZNF354C TP73 CEBPB RREB1 ZBTB14 NEUROD1 MGA RHOXF1 SP2 GSX2 JDP2 ESX1 EGR3 LHX5 TBX4 GABPA KLF12 ZNF148 KLF11 ZNF85 ETS1 ATF3 FOS ETV3 SMAD3 OVOL1 HOXC8 MAZ ZNF8 FOXP1 IRF7 POU3F1 FEV ZNF680 OVOL2 FOSL2 GLIS1 NR1I3 ALX3 ZNF320 NFIA NR4A2 HES5 ZBTB33 CUX1 MEF2C PBX2 MSX2 ZNF257 ATOH7 INSM1 POU6F1 KLF16 ZNF93 SCRT1 CREB3 TLX2 TFAP4 JUNB TBX1 RFX1 MYB HIC2 NR2C2 ZNF189 E2F3 PHOX2B ATF6 SREBF1 NEUROG2 RXRG HOXB5 MXI1 ZNF707 BATF SNAI1 NKX2-3 HOXB7 NKX2-4 MEF2A MTF1 MAFF EN1 NR2F2 HOXA6 HLF ESR2 TFAP2B KLF9 STAT3 KLF5 HAND2 ELF1 PPARD RXRB BARX1 SP9 ZKSCAN5 ETV1 DRGX PATZ1 LIN54 ETV6 ZKSCAN1 LHX6 TEAD2 PLAG1 EBF1 FOXO4 ZNF341 NKX6-2 ETS2 NR5A1 KLF6 EGR1 IRF4 TFAP2C TFE3 NHLH1 TEAD3 ZNF135 XBP1 SRF FLI1 SIX2 DUX4 ZNF418 HOXD9 CREB1 SIX1 HES1 BATF3 ARGFX BHLHE41 IRF3 KLF3 FOXH1 HNF4G PKNOX2 ZNF768 EGR2 RORA TFEB PITX1 ZNF384 GSX1 HOXB8 OLIG3 BHLHE23 ESR1 USF1 ZNF708 FOXD3 MSANTD3 HOXB2 FOXI1 ZNF417 EMX1 USF2 NR3C2 SMAD5 KLF10 TCFL5 HES2 MLXIPL CEBPD ZNF214 ZBTB26 FOXP3 ZNF382 CDX2 SP1 PRDM1 THRB ZSCAN4 ZIC4 HES7 MEF2D SOX15 CUX2 TCF12 TGIF1 BHLHE40 NKX2-5 CDX1 BNC2 JUN ESRRA FOXD1 LMX1A POU3F2 POU6F2 GFI1 RFX3 ZNF143 HOXA5 MEIS2 ZBTB18 NFE2 BACH1 ZNF684 ETV5 SHOX MAFK MLX ATF7 SP5 ATF2 ELK3 NKX6-1 MAX NR4A1 CREB3L4 ZNF331 IRF5 MEOX2 PITX2 TFCP2 E2F7 ZNF274 HOXC10 ZNF449 CDX4 IRF9 HOXA7 PDX1 EGR4

Column: pnas.2410830121.sd08.xlsx-DTL2-gene
Genes (402): RORC ZNF417 HOXB13 REL SOX21 ELF1 MNX1 HOXD4 CDX2 RXRG BARX1 PROX1 KLF11 POU3F1 CDX1 FOXC1 TBP EGR4 CREB3 ISL2 HOXC13 KLF7 ZNF708 ZNF85 KLF6 MIXL1 HOXA6 GATA2 HOXC9 HOXB9 DBP SOX12 PDX1 SOX8 PRRX2 ZNF382 CTCFL POU4F3 HES1 CEBPD FOXG1 SOX2 MYC SIX1 GRHL2 BSX ZNF148 ETV2 TEF FEV GSX1 KLF1 ZBTB14 ONECUT1 IRF4 SOX9 LBX2 ZNF282 NFIL3 JUNB CUX1 TP73 RXRB NFKB1 LIN54 ELF2 SP3 TEAD3 FOSL2 CLOCK RBPJ POU2F2 SP4 TRPS1 SRY FOXE1 EBF1 NFYB SOX10 ETV1 INSM1 ZNF610 HOXC4 ESR2 NR1D2 HOXD10 MXI1 HOXA10 MTF1 MITF SPIB RFX5 FOXC2 MAFF VAX2 ZBTB32 TBX18 HOXA9 ERF MAFA PLAGL2 TBX20 YY2 PBX1 MEF2C DLX1 HES2 ETV3 MAF RUNX3 TCF21 TCFL5 MEF2A POU4F1 EN1 SREBF1 STAT3 KLF12 EMX1 TFCP2 TFAP4 EOMES THRB HEY1 ZNF341 KLF13 MAFK ZIC1 ZNF669 NKX2-8 HSF2 KLF14 SNAI3 GFI1 HSF4 BCL6 NKX2-3 ETV5 RORB ETV7 TGIF2 ZNF136 SP9 FOS KLF15 VAX1 TFAP2B ZNF16 MNT SATB1 BHLHE40 TBX4 TLX2 ZNF418 TGIF1 HOXC12 PPARG POU6F1 ZNF135 IRF6 CEBPA ZNF143 GLI3 JDP2 HOXB6 PAX6 ZNF784 HOXA4 CEBPE USF1 DMRT3 ETV6 OSR2 ZBTB7B MYOG RARA EBF3 HSF1 RFX2 PAX3 ZNF211 BACH2 LMX1A GMEB2 PAX2 TBXT NKX6-3 IRF5 MGA ATF7 ZBED2 PPARD ZNF317 BHLHE41 PKNOX2 ZNF93 MYBL2 FIGLA ONECUT3 OSR1 ZNF667 CREB3L1 PRRX1 PAX4 RUNX2 IKZF1 XBP1 HNF1B DRGX EVX1 TEAD2 SP8 FOXF2 ZNF257 HOXD12 NFE2 NR2F1 CEBPB HOXD3 IRF2 ELK1 HLF TCF7 HNF1A KLF10 KLF9 TFE3 ZNF682 FOXA1 ATF2 HOXD11 CEBPG FOXB1 NR2C2 PKNOX1 RELA JUND MYF5 NR1I2 OTX1 ZNF680 ZNF354C SP1 ELF4 ARNT2 NKX6-2 ZNF281 ZNF460 MLXIPL POU1F1 BACH1 ARGFX UNCX SOX4 TP63 EHF MSX1 ZNF582 TBX15 SMAD2 GCM1 NR1D1 HOXA7 TFAP2A GBX1 TBX1 HES6 BARX2 CREB3L4 PAX5 ETS1 TGIF2LX GATA5 KLF2 SHOX FLI1 FOSL1 JUN GLIS1 TCF7L1 ETS2 ZIM3 CUX2 TFEB HOXD9 E2F1 NKX2-4 EGR1 HOXC10 SP2 E2F3 MEF2B KLF16 ELK3 NFIA GLIS2 NFIB EN2 GLIS3 MEIS1 GATA6 HOXB8 ZBTB7A RFX4 NFIC ZBTB26 TGIF2LY KLF3 IRF8 FOXD2 TEAD1 MEF2D ZBED1 NFATC4 RARG PHOX2A TFAP2C BATF3 ZNF343 ALX3 FOXD1 LHX6 SPIC POU6F2 TEAD4 FOXP2 SCRT1 TFEC NR3C1 PAX1 CREB1 BNC2 ZNF75D USF2 ATF3 DMRTA2 PITX1 FOXK1 RARB POU3F2 MAZ NR4A2 HIC2 TBX19 ETV4 IRF9 HOXB4 BARHL1 TFDP1 ZNF410 POU5F1B DMRTA1 NR2F6 POU3F4 MZF1 SOHLH2 KLF5 HOXD8 LMX1B ZIC5 ZBTB7C IRF7 ZNF331 MSX2 SMAD5 SREBF2 NR1I3 ZIC4 MEOX1 NR3C2 PROP1 RAX RFX7 VEZF1 TBR1 E2F6 ZNF675 TWIST1 BCL6B NOTO MLX FOXH1 ELK4 TCF7L2 ELF3 ZNF274 POU4F2 BATF STAT1 ZNF574 NFIX DUXA SOX14 ZBTB12 GABPA REST KLF4 NFKB2 PLAG1 ONECUT2 TBX5 DUX4

Column: pnas.2410830121.sd08.xlsx-ATL-gene
Genes (325): TBX2 STAT3 HOXC11 SOX4 HOXB13 SP8 ZNF582 NRL NFIL3 TP63 RFX2 PAX9 FOXC2 ZNF449 TEF NFATC4 KLF9 ZNF189 KLF2 MNX1 GABPA TCF7L2 RUNX2 TCF7 HLF NEUROG2 NR1D1 ZBTB7C HSF2 SP9 TFEC PAX4 PBX1 SPIC POU2F2 ZNF708 MEF2B ZNF148 OSR1 MTF1 ZSCAN4 ZNF382 HSF1 CREB1 PROX1 PRDM9 TFCP2 ASCL1 SREBF2 MEIS1 OVOL2 ZNF692 KLF12 RFX3 SRF PPARD ETV3 SOX13 XBP1 ZNF354C ZNF341 BSX BCL6 ELF2 NFE2 ELK4 MXI1 ETV4 RREB1 HOXA2 NR1I3 MAF KLF4 HOXC8 ELK3 DMRT3 MEIS2 GBX2 ELF3 THRB ERF MYOG TRPS1 ZNF257 ATF2 GRHL1 RUNX3 TEAD3 BACH2 VEZF1 TFAP2C HES7 ZNF143 CLOCK FOSL1 PBX2 VAX1 MYBL1 NKX2-4 ZNF75D ELK1 ELF4 PBX3 MSC KLF16 EBF1 EMX2 ZNF701 ZNF140 PAX6 ZNF684 EVX2 DRGX NHLH2 SCRT2 FOS SOX10 INSM1 NKX2-2 JUNB GATA6 IRF2 POU6F1 SOHLH2 NR4A2 ZNF530 E2F1 SNAI1 RXRG PKNOX1 ZNF528 THRA MLXIPL HOXA7 BHLHE23 FOXD3 EGR2 ZNF417 POU4F1 HES5 GSX2 GLIS1 HES2 NFIC ATF7 EVX1 ZBTB12 NKX2-3 POU4F2 ETV2 ATF3 TCFL5 ZNF281 TP73 BACH1 HOXA5 POU1F1 KLF11 GATA1 VSX1 PHOX2B GLIS2 FOXD2 ELF1 IRF3 RBPJ SP4 ZNF24 USF2 PATZ1 HOXD9 IRF8 SMAD5 OLIG2 ETV1 SOX2 CTCF HOXB4 POU3F4 NFIA SOX14 PRRX2 HEY1 NFYA SP5 BCL6B BHLHE22 ZNF135 FOXN3 MAX NFYC YY2 NR3C1 ZBED2 EGR4 ZNF549 PKNOX2 STAT1 SPDEF MNT ZNF8 NFYB CEBPD SOX12 TFAP2A GATA5 ZSCAN31 HOXB5 SREBF1 ZNF740 CREB3 POU5F1 NR1D2 GATA4 ZBTB32 RORA NFIB TEAD2 NR2F1 NR3C2 BNC2 RFX7 LMX1B CTCFL ZNF320 HOXD4 ZBTB7A FOXC1 ZNF460 VAX2 NR2C2 KLF17 HNF4G NFIX IKZF1 RXRB TEAD4 ZNF324 GLIS3 PAX2 GSC ZKSCAN3 TBX3 ETV5 NR2F2 FOXH1 ZNF610 RFX1 NR2C1 NFATC3 CDX1 NR5A1 ZNF136 TFAP4 ZNF211 NR2F6 TGIF1 CDX2 FOXD1 PPARG JUND TEAD1 NHLH1 ZBTB33 RORB PDX1 NKX6-1 DUXA JUN SMAD2 E2F3 HEY2 KLF5 MEF2A MYOD1 RFX4 SP1 SOX8 BATF TCF7L1 ZEB1 DBP SOX18 EMX1 ZNF263 FOXB1 ZNF274 ESRRB TFE3 RARA HSF4 ZBTB6 FOSL2 IRF9 TFDP1 ZBTB14 RHOXF1 TBP TCF21 ZNF343 HOXA6 EN1 HNF4A ESR1 HMBOX1 JDP2 CREB3L4 PAX1 NKX2-5 ATF4 ZSCAN29 ONECUT1 EHF SP2 GBX1 GSX1 VSX2 SPIB RORC SIX2 MLX NR1I2 NR4A1 ZNF354A BARX1

Column: pnas.2410830121.sd08.xlsx-TAL-gene
Genes (406): E2F7 CTCF ZNF354A LHX9 RAX TFE3 MLX ELK4 IRF9 ZNF418 USF1 ZNF701 BCL6 RBPJ ETS2 ONECUT3 HOXD10 THRB EGR2 MAX MEIS2 SP2 ELF3 FOXI1 EHF TBX5 NFKB2 SRY KLF9 FOXF2 TFAP2E DBP TEF HES6 RUNX2 POU2F1 RARA OVOL1 TEAD1 HOXA2 TBX21 ZBTB7B GSX2 ZNF281 HOXA6 SNAI1 HESX1 ETV5 FERD3L NR3C1 ZNF454 MEF2D ZNF263 MEOX2 ZNF8 EVX1 HOXB5 ETV3 EMX1 NFE2 SOX18 ZNF530 ATF2 TCF3 TLX2 RFX4 ISX BACH2 FOS KLF10 DLX1 NFYC KLF2 ZNF211 KLF12 NFKB1 FOSL1 ZFP14 SOX21 GBX2 OVOL2 ZNF341 POU3F4 GLIS3 ZNF684 E2F6 PRDM1 ZKSCAN1 HNF1B DLX6 EMX2 FOXA1 SP9 KLF4 ETV2 HOXD12 POU3F1 HOXD9 ONECUT1 ZBED2 TFAP4 PROX1 THRA GBX1 ZBTB12 FOXK1 PAX4 MNT POU2F2 MEIS1 RAX2 TBX20 YY2 RXRB ZNF93 FOXC1 NFIC SOX8 INSM1 ZIC5 GSX1 POU4F1 POU6F2 FOXO6 DUX4 EBF1 TFAP2A NR5A1 POU1F1 HOXA5 ZNF143 TFAP2B GLIS1 THAP1 BATF NFYA ZNF343 IKZF1 FOXA2 STAT1 ZNF320 FLI1 HOXB13 PLAG1 JUND HOXA10 POU4F3 CEBPA NKX6-2 MAZ TFAP2C ZBTB7A MIXL1 POU5F1B PATZ1 JUNB HOXC4 TBX2 ZNF148 ZEB1 PITX1 SOX2 HOXB2 ZNF582 HOXC11 EGR4 PAX9 KLF15 ELK3 FOXP2 PRRX2 TRPS1 HOXB3 MSANTD3 UNCX POU2F3 HOXA1 HOXC12 STAT3 ZNF652 ZNF816 PRRX1 ZNF16 MEF2B SP3 TBX4 MITF SNAI3 ZNF331 ZNF667 ZNF707 FOXD3 HES2 NFATC3 ATF3 HEY2 BNC2 FOXC2 HLF FEV POU3F2 BATF3 PAX2 MAFK POU3F3 HOXC13 TCF4 ZFP42 FOXK2 NFIL3 CEBPD HINFP SOX12 ZNF257 SPIC KLF1 POU6F1 ZBTB14 ZNF214 MSX2 HOXB9 LBX2 ZIM3 FOXP1 HEY1 ZNF449 ZNF574 ELF2 ZNF740 BARX2 BACH1 ZNF460 FOSL2 IRF3 ZNF669 CUX2 NKX6-1 ZNF384 TCF12 KLF5 PAX3 RUNX3 SIX1 ZKSCAN5 ETV6 SP8 KLF3 ZNF324 LMX1B GABPA MYOD1 PDX1 NFIB GRHL1 PITX3 LHX6 PLAGL2 HNF1A TFCP2 GLIS2 HOXB6 KLF11 SHOX NKX6-3 RHOXF1 SATB1 SPDEF ASCL1 HOXC9 KLF6 KLF16 CDX4 MEOX1 SOX15 NFYB SP4 TFEC ELF1 FOXD2 SCRT1 SOX9 FOXO4 SPIB JDP2 ZBTB33 TCF21 HES7 LHX5 TEAD3 POU5F1 BHLHE22 KLF13 ZFP57 BARX1 ZNF382 HOXD4 ATF7 SCRT2 FOXA3 ERF TBX19 SOX13 HOXB7 IRF4 MNX1 ZNF528 BHLHA15 SREBF2 HOXA7 TCFL5 IRF2 NFATC4 ZNF274 GRHL2 MSX1 HOXB4 VAX1 FIGLA ELF4 PAX1 EGR3 ZNF136 LBX1 VSX2 TBX1 MYC TEAD4 VAX2 ZNF135 ETV4 BHLHE41 FOXG1 MYCN FOXB1 RREB1 MGA KLF14 FOXP3 PHOX2A ZKSCAN3 ESX1 FOXN3 EBF3 HOXD3 PBX2 EN1 ISL2 NOTO ARNT2 TFDP1 NFIX ETS1 ZIC4 SNAI2 IRF7 TEAD2 ARGFX FOXL1 CTCFL HOXC8 HOXC10 ZNF76 ZNF24 SP1 ZNF692 KLF17 FOXD1 BHLHE40 ELK1 CDX2 LIN54 NKX2-2 BCL6B LMX1A PRDM9 KLF7 POU4F2 MLXIPL ZBTB7C EVX2 VEZF1 CDX1 DMRTA1 ZNF140 PHOX2B SP5 GLI3 NHLH2 ZIC1 VSX1 DRGX TFEB HMBOX1 EGR1 NR3C2 PROP1 TBX15 ZBTB6 HOXD11 USF2 SOX14 FOXE1 SIX2 MEF2A ETV7 ZNF610

Column: pnas.2410830121.sd08.xlsx-DCT-gene
Genes (145): HSF2 NFYB TBR1 POU3F1 TWIST1 TEAD4 ALX3 FOXF2 ETV7 EVX2 BATF3 MAFF POU3F2 NFYC PRDM1 SP5 FOXA1 JUND ELK1 STAT1 ATF7 ZNF667 NR3C2 MAFK HSF1 VSX1 FOXK1 ETV5 NFYA FOXD3 FOXO6 BACH1 CTCF EBF1 BATF NEUROD1 NFATC3 DLX6 PHOX2A BNC2 CDX2 HOXD3 FOXN3 POU5F1 HOXA7 SP4 TGIF2LX MEOX2 FOXP3 REL GMEB2 EMX1 ZBTB7C HOXB2 ZFP42 CLOCK ETS2 ZNF148 FOXE1 MEF2B JUNB POU3F4 MEF2A ETV4 ESRRA NKX2-3 MSC ETV1 RFX5 RELA MEF2D NEUROG2 YY2 CDX1 STAT3 SMAD2 POU5F1B FOXG1 POU1F1 RFX2 RARA MEOX1 DMRT3 HOXD9 FOSL1 POU2F3 ZBTB32 NR2C2 EVX1 FOXL1 PAX3 NFATC4 TEAD3 FOXI1 GSX2 IRF6 BCL6B MYF5 HOXB7 KLF12 MEF2C RORB LBX1 FOXA3 TEAD2 POU2F1 FOXA2 TEAD1 PRRX2 ESRRB ZNF768 ZIC5 ATOH7 ESX1 NR3C1 SREBF1 NFIC HNF1A FOXP1 FOXK2 ZIC1 FOXD1 HAND2 RUNX3 HESX1 ZNF135 FOS ZNF211 NRL VSX2 VAX1 POU2F2 HNF1B ZNF701 TFAP4 ELK4 RFX1 MEIS2 POU3F3 ELK3 FOSL2 GLI3 FOXP2 FOXC2 FOXO4

Column: pnas.2410830121.sd08.xlsx-CNT-gene
Genes (389): MYOD1 FOXG1 STAT1 PRDM1 POU3F2 ESRRB ZNF93 FOXI1 DRGX NR3C2 SP9 MITF ZNF274 ZKSCAN3 KLF4 IKZF1 HES7 ETV6 USF1 EHF ESR2 SATB1 ZNF257 GRHL2 ALX3 MYOG IRF9 BCL6 FOXF2 ETS1 SP8 PRDM9 IRF5 MNX1 MEOX1 ZNF135 ELF4 ZNF343 NR4A1 POU5F1B ZNF708 BHLHE22 EGR3 GCM1 ZNF582 NR2F1 NOTO IRF8 KLF11 HNF1A RUNX2 ATF3 ZFP57 FOXO6 SREBF2 CEBPG UNCX VENTX VSX2 MEIS3 E2F4 ZNF331 MAZ HEY2 ZKSCAN5 RXRG SP5 HSF4 ZNF549 TFDP1 ONECUT1 FLI1 PITX3 TEAD3 FOXP1 HINFP SOX2 DLX6 SOX14 VAX1 ETV2 ZNF692 ZNF354C ZNF701 KLF10 RXRB NKX2-5 VAX2 EBF3 TCF3 ZNF675 ZNF418 ZNF211 RFX1 ZIC4 ISX IRF3 E2F2 TEAD4 ZNF669 RFX7 ZFP14 IRF4 CEBPA SPIC HOXA10 PROP1 ZNF354A CREB1 MYB HOXA5 NR1I2 HNF1B DLX1 PLAG1 TFAP2B MXI1 HOXB7 MAFA GLIS2 TCF12 FOXE1 FOXP3 POU2F1 NR1D1 HOXA6 ZBTB26 MAFK MYF5 POU3F3 TEAD2 TFEC RARB THRB ATF7 OTX1 ATF2 KLF2 MEIS2 GMEB2 TFEB SPDEF VSX1 CREB3L4 RFX3 FOXB1 FOXC1 RFX2 SOX12 CEBPE SNAI3 SOX8 ARGFX RAX2 ETV4 POU4F3 BACH2 RBPJ PRRX2 STAT3 REL FOXA1 ZIM3 OSR2 ZNF341 FOS RARG HES1 LMX1A ETV5 FEV HES2 SOX10 PBX1 HOXB9 ELF3 ESX1 ZNF384 ZNF816 KLF16 ZNF410 ZNF320 TFCP2 SOX13 TCF4 RUNX3 CEBPB CDX1 ZBTB12 JDP2 ZIC5 NEUROG2 NR3C1 PRRX1 POU3F1 PDX1 FOXA2 HSF1 POU5F1 ZNF189 ZNF76 ETS2 ZNF317 TEAD1 ZNF148 SOX18 DPRX TFAP2C POU4F2 GLIS1 BHLHA15 NHLH1 LHX9 EBF1 HOXA1 FOXD2 HOXB3 HOXC11 ZNF214 RFX4 GRHL1 HAND2 ZBTB6 ZNF143 ELK3 RORB OSR1 ZNF530 ZFP42 JUND CTCF GSX2 TFAP2E SOX21 SMAD2 ETV7 NR5A1 NKX6-2 TP53 PHOX2B ETV1 ZNF449 TFE3 SREBF1 LMX1B FIGLA SOX4 NR2F2 FOXN3 NR2C1 ELF1 RARA NR4A2 GLI3 ZBTB18 PBX2 JUNB ZSCAN4 HOXA2 ZNF610 KLF12 VEZF1 EMX1 GABPA KLF5 GSX1 IRF2 KLF17 BARHL2 ZNF382 OVOL2 KLF1 FOXO4 NFKB2 MSC ELK1 GSC ZBTB7C E2F8 ETV3 ZSCAN29 ZKSCAN1 HOXD12 ASCL1 PROX1 DUXA JUN FOXK1 POU6F1 FOXD3 DUX4 BCL6B ZNF263 LHX5 FOXA3 ZBTB7B HOXB5 HOXD3 FOXC2 POU2F2 RAX CDX4 RELB SRF GLIS3 PLAGL2 ZNF281 SP3 HOXB6 MYBL2 NR1I3 ESRRA ZNF460 YY2 FOXD1 PHOX2A E2F6 ZBTB14 FOXL1 RELA ZNF16 ZIC1 ERF CREM TBP THRA MEF2D GSC2 LHX6 ELK4 ZNF574 POU2F3 POU1F1 HOXC13 SCRT2 ZBTB7A SOX15 NEUROD1 EGR1 ZBTB33 ELF2 TCFL5 RFX5 IRF7 TCF21 HOXA9 PITX2 TWIST1 HESX1 NFIX CTCFL KLF7 TBXT MIXL1 RREB1 NR6A1 ONECUT3 FOXK2 ZNF682 HOXC8 KLF14 ZNF707 CDX2 HOXB13 KLF9 ZNF680 SNAI2 PATZ1 HOXB2 KLF6 LIN54 NFKB1 NR2C2 SRY SMAD5 TFAP2A ZNF740 SPIB E2F7 MEOX2 ZNF667 POU3F4 ZNF454 FOXP2 ZNF768 SOX9 POU4F1 SCRT1 RORA

Column: pnas.2410830121.sd08.xlsx-PC1-gene
Genes (327): ZKSCAN3 HEY2 NFYB TFE3 PKNOX2 EGR2 ZNF675 POU3F3 GATA5 TBX18 GLIS2 MEF2C POU2F3 SP4 ZIC5 TFAP2A NFYA ELK1 HOXD9 SP8 ZIC1 TWIST1 HOXA6 NR4A1 PRDM9 TEAD4 HAND2 TBR1 MEIS2 HES5 BACH2 KLF13 ZNF320 VAX1 KLF2 SOX9 RREB1 MLX INSM1 NR2F6 PAX2 MYCN NFATC3 ZNF135 ZNF768 NR2F2 STAT3 ZNF682 ZNF684 PKNOX1 BATF PITX3 MXI1 ZNF416 NFIX ELK3 HES2 THRA ATF2 NR1D1 RARB CEBPA FOS CREB3L1 TGIF2LY SOX2 NEUROG1 HOXA9 MAFK ZNF281 RUNX3 BNC2 POU5F1B CUX1 SRF ZBED1 ETV7 SIX2 SP5 HOXC12 ZNF417 HOXD12 KLF11 TBX2 NEUROD1 SMAD3 NR5A1 MTF1 NFIB CREB3 ZNF143 ESR1 ZNF16 TFEB TBX4 ELF4 MEIS1 ETS1 MNT LIN54 ZNF343 PDX1 KLF14 BACH1 TCF7L1 POU3F2 EGR3 NR3C1 PAX9 GABPA ZNF382 THRB RORA VAX2 GRHL2 MYC JUN GATA6 HOXA10 ELF1 POU6F2 FOSL1 ZNF528 ZNF410 ZIC4 ZNF263 USF1 OTX2 NFYC SOHLH2 FLI1 MSANTD3 TGIF2 NR1I3 MYB ETV1 RUNX2 TBX21 PPARD TCF7 SOX21 BHLHE22 ZBTB26 KLF3 IRF9 HSF1 EOMES BHLHE40 TGIF1 ZNF667 ESR2 CDX1 RXRB ZBTB7C FOSL2 TFEC FEV EGR1 CLOCK TRPS1 RXRG RARG DUX4 KLF6 ZBTB14 PAX5 ZNF354C HMBOX1 ELF2 MEF2A ATOH7 TFAP2B BHLHE41 ZNF460 ZNF680 POU2F1 MZF1 THAP1 MYF6 NR2C2 TEAD1 NR4A2 MAF PRRX2 HES6 ZNF274 NR3C2 JDP2 SP2 IRF8 GRHL1 YY2 TEAD3 HOXC11 PITX1 KLF4 EN2 ZBTB7B NR6A1 HNF4A NR1D2 MEIS3 SMAD2 ZNF669 GMEB2 HNF4G MEF2D MLXIPL POU3F1 HSF4 SOX13 NFE2 MAX CUX2 TCF21 TFAP4 ZNF418 BCL6 IRF7 TBX15 HOXB9 TFCP2 ZSCAN4 HEY1 PLAG1 HOXD11 HSF2 BHLHE23 BATF3 CTCF ATF6 STAT1 CEBPD USF2 HOXB6 NKX2-8 ZNF189 SREBF1 POU2F2 HOXD10 ZSCAN29 MAFA ZFP14 TFAP2C MAZ GATA4 EGR4 TGIF2LX NR1I2 NKX2-2 MAFF XBP1 RARA NFIC ETV4 KLF9 ERF TEAD2 EBF3 TBX3 TBX5 KLF5 CREB3L4 NR2F1 ARNT2 SIX1 POU1F1 ETV3 MSC ZNF257 NRL TBX1 CDX2 NEUROG2 MSX2 EBF1 SP3 DRGX TBX20 NR2C1 NKX2-5 HNF1B SREBF2 KLF1 ZKSCAN1 ZNF317 CDX4 JUNB BARX2 ZKSCAN5 HES7 JUND ETV5 REST PITX2 HNF1A ZNF816 KLF16 PPARG POU5F1 ESRRB HIC2 MYF5 SOX4 MITF ZNF75D SOX15 NKX2-4 GATA2 KLF10 PBX3 HES1 SNAI3 ZBTB18 BSX NFATC4 HOXC9 KLF17 MEF2B HOXC10 ZNF211 CREB1 DLX1 MNX1 MGA POU3F4 TCF7L2

Column: pnas.2410830121.sd08.xlsx-PC2-gene
Genes (285): ZSCAN29 MITF ZNF211 IKZF1 SMAD5 POU2F3 ETV4 ZNF652 ZNF410 OVOL2 SPIB USF1 RAX2 ZNF682 KLF4 ZNF384 HNF4G ZNF707 LHX2 IRF3 POU3F4 ELF4 ZIM3 RFX7 PITX3 HES5 ETS1 TEAD4 BACH1 RORA SIX2 KLF13 GATA2 ESR2 POU6F1 TRPS1 BATF E2F2 ETS2 ZNF140 RBPJ HOXD9 PITX2 PBX3 LBX1 TLX2 ATF3 BSX POU5F1B HNF1A FOXD3 CTCF POU1F1 HOXD10 PRRX1 OVOL1 FOSL2 NR4A1 ZBTB7A TCF12 MEF2C ISX PBX2 MSX1 HOXA9 E2F1 RUNX2 HSF1 SP3 ZIC1 IRF2 RHOXF1 GSX1 ERF TP73 RELA TCF21 SRF DMRTA2 ZFP42 HOXB9 SOX15 FOXA3 MXI1 ZNF75D BHLHE22 ELK1 BATF3 RFX5 NFATC3 MIXL1 PAX1 NFYC FOXN3 MYF6 ZNF354A MEIS1 RXRB LHX9 ONECUT2 DLX1 PAX3 SNAI3 NR2F2 NFKB1 VENTX ETV6 ZNF528 ELK3 EOMES PAX4 BCL6B NR2C2 SREBF2 IRF7 PBX1 PRDM1 GLI3 STAT3 TWIST1 HOXC9 GLIS3 TBP HEY1 CLOCK ZNF692 NR6A1 ELK4 ELF2 ETV2 FOS NR5A1 ETV7 NKX2-8 ASCL1 PHOX2B EHF MSX2 FOXH1 ZNF680 CEBPE MAX NR2F6 HOXA7 TFEB ZNF317 ZNF24 NFIL3 ARGFX VEZF1 ZNF282 CUX2 ZNF189 FOXC2 ZIC5 JUNB SHOX RXRG NFIB ATF7 ESX1 ZNF324 DMRTC2 HSF4 HNF1B CREB1 VAX1 IRF9 MYB POU5F1 FIGLA NFE2 IRF8 GCM1 PRRX2 TCF4 GATA5 ZNF382 TCF3 TCF7 NEUROG1 ZNF257 HOXC4 ELF1 MEOX2 LHX6 BNC2 ZNF76 GABPA TFE3 KLF14 NFYA LHX5 ETV1 FOXC1 RAX ZBED2 RFX1 PLAGL2 NFIX LMX1A ZNF675 HOXB13 SP1 JUND SOHLH2 PHOX2A HOXB2 POU2F2 REL FOSL1 ELF3 PAX6 CUX1 ESR1 MEF2A NR1I3 ZNF768 MSANTD3 ZNF740 GATA4 SPIC HOXA5 GATA1 FOXB1 BHLHA15 PPARG PAX9 FOXA1 JUN HES1 RREB1 DMRTA1 FEV NR2C1 MYBL2 SATB1 RFX4 NKX2-2 NEUROG2 TCF7L2 BCL6 GLIS2 HSF2 FOXA2 EN1 PITX1 SIX1 NHLH1 IRF5 NKX2-3 BACH2 GATA6 TFCP2 JDP2 SP5 TGIF2LY ESRRA ZNF281 LBX2 PKNOX2 ZIC4 IRF4 ZNF143 UNCX MYC SRY HOXB7 ESRRB DLX6 BHLHE23 GBX1 STAT1 NKX2-4 NOTO ZEB1 ZBTB14 MAF GFI1 ZNF354C HOXA1 NFATC4 ZBED1 NKX6-2 GSC2

Column: pnas.2410830121.sd08.xlsx-URO-gene
Genes (494): EGR3 THRB ZNF93 ZNF707 TFCP2 NFIX GABPA FOSL2 OLIG3 ZNF680 ZBTB18 ZBTB7C SATB1 USF1 HESX1 HES7 ETV5 NFKB2 PBX3 FOXP1 ZEB1 RFX7 TBX18 ZNF331 JUN NRL RXRB SNAI3 EBF1 ZIC1 IRF6 MYBL1 LBX2 CUX2 ZNF16 GATA5 MAFK ATF2 EHF RUNX2 TBX19 HES2 MEIS2 FOXO6 XBP1 FOXH1 BARX1 HNF4A ZNF675 HNF1A ZKSCAN1 PHOX2B HOXD11 GATA6 HOXC9 CUX1 NKX2-4 FIGLA ELK4 E2F8 SRF FOXC2 ZNF281 OTX2 PDX1 ELF3 BATF3 GSX1 SOX15 FOXG1 TGIF2LY MEF2A RARA EN1 SIX1 TFAP2B PKNOX1 REST CREB3L1 SHOX EVX2 ETV3 DLX1 JUNB SNAI1 ETV6 ZFP14 ZNF282 ZKSCAN3 FLI1 OSR1 BACH1 MYOD1 TBXT TEAD2 GLIS3 TGIF1 ZNF136 HOXC10 CREB3 E2F1 ZNF460 FOSL1 FOXA2 ZFP57 IRF5 POU2F3 NFIC RFX1 ZNF8 KLF4 PAX5 FOXK2 TFAP2C PPARD FOXE1 ELK1 ZBED2 TBX4 RAX2 EBF3 PAX4 NR2F2 SIX2 FOXC1 HIF1A ELK3 MYF6 SOX9 POU3F4 SREBF2 MSX2 HOXA5 LMX1B BACH2 MAX ZFP42 LHX6 SOX12 PAX2 ZNF343 THAP1 ATF3 HAND2 HOXA7 ZNF417 ETV4 ETV2 ETV1 HES1 NEUROD1 RFX3 HOXA1 ZSCAN31 TBX20 ESRRA KLF12 PHOX2A TGIF2LX TBP TFEC ZNF449 SP5 POU5F1 KLF13 GCM1 BATF NR4A2 HOXD4 LBX1 ZBED1 ZNF211 NHLH1 ZNF317 FOXB1 CDX2 ZNF75D DMRT3 NOTO ZNF549 SPIB BHLHE40 POU3F1 E2F7 ELF2 ZNF384 BARHL1 LMX1A GATA4 ZNF582 EVX1 POU1F1 ZNF454 NR2F1 NR2F6 FOXL1 RAX ZNF274 ZBTB26 TBX3 HOXD9 TFAP4 ZNF416 TEAD3 DUXA BCL6 ATF7 ZNF740 SCRT2 TCF21 ERF ZNF410 HSF4 PKNOX2 HNF1B ZNF85 ALX3 MXI1 POU4F1 ZNF682 CEBPG IRF2 MYC STAT1 OTX1 KLF16 ZBTB32 DMRTA2 GLIS2 GLI3 ZNF214 E2F4 VENTX SOX13 RFX2 MZF1 NKX2-8 ZNF148 FERD3L MEF2C NR3C2 TFAP2A ZKSCAN5 MEOX2 SMAD3 PBX2 MIXL1 TP53 MSX1 CTCFL FOXP2 MYF5 BCL6B MAZ ZNF784 ZBTB7A TFDP1 SOX14 TEF POU2F1 NR2C2 HSF2 VSX2 HNF4G HOXB7 IRF8 TGIF2 PRDM9 PITX1 E2F3 MEIS1 KLF6 ESX1 E2F2 SP3 HOXB13 VAX2 HOXD12 HOXA4 MYOG ESR1 SMAD5 CDX4 SP4 GBX2 POU4F3 ZIC5 EMX1 NFYB OLIG2 NFKB1 HOXB4 ATOH7 HINFP SOX10 MLXIPL ZNF701 SPDEF POU2F2 RELA MEF2D SPIC ZNF574 TFEB STAT3 MITF IKZF1 ESR2 SOX4 HOXA10 DRGX MSC ISX HEY2 CTCF NKX2-3 SOX8 MNT ZNF143 FOXI1 ELF4 PATZ1 GATA1 ZNF528 SCRT1 KLF5 MEIS3 TBX5 ZNF530 HOXB6 HOXC12 ZNF816 POU5F1B THRA EMX2 FOXF2 ZNF135 NFYA PAX3 NR1D2 ZNF257 OLIG1 KLF17 FOS TCF12 ATF4 HEY1 ASCL1 IRF4 MEF2B FOXD2 TRPS1 FOXA1 POU3F3 MYBL2 MLX GLIS1 JUND SOHLH2 MAFA PAX1 ONECUT3 BHLHE22 CEBPA IRF9 HMBOX1 SNAI2 LHX9 GRHL1 ZNF418 DBP EGR1 PAX6 ETV7 FOXP3 NFIB ZBTB33 ELF1 USF2 NKX6-1 NR5A1 EGR2 PRDM1 HOXB9 ZNF341 HOXD10 KLF1 ZNF610 ZNF76 BARX2 VEZF1 HOXD3 TCFL5 PRRX2 NEUROG2 TLX2 FOXK1 ZNF684 PROX1 LHX5 REL ZNF320 FOXA3 PPARG POU3F2 FOXO4 POU4F2 FEV NFYC FOXN3 HOXC13 SRY HIC2 SOX2 NR1I3 HOXB3 FOXD3 KLF7 NR3C1 PBX1 SREBF1 KLF14 NHLH2 BHLHE41 KLF2 CREB3L4 ZIC4 ESRRB E2F6 SP2 ZIM3 IRF3 EGR4 HES6 ZNF24 TBR1 LIN54 NKX6-2 KLF11 JDP2 CDX1 ZBTB14 TCF3 ZNF354A KLF3 HES5 GRHL2 ARNT2 MYCN ZNF263 POU6F1 ZNF768 LHX2 EN2 ETS2 SP9 HOXC11 ZNF189 POU6F2 CEBPD TBX21 GATA2 NR1I2 NFE2 TP63 ZNF324 IRF7 GFI1 ZNF669 MSANTD3 ATF6 ARGFX PLAG1 PAX9 MYB SP8 GCM2 ETS1 KLF15 KLF10 RBPJ ZBTB7B VSX1 CLOCK HOXA6 TEAD4 RREB1 FOXD1 TEAD1 RXRG BNC2 RORB KLF9 SP1
